Paper: PMC9858068
Source: Rummagene, which extracts columns of genes from supplementary tables. Genes are given as human symbols even where the study used another organism, and not in the table's order.

Column: curroncol-30-00001.nxml--Gene
Caption: were calculated by the comparative CT method (ΔΔ-CT). The primer sequences are shown in **Table 1**  Primer sequences were designed using Primer Premier, as shown in the table belowOIP5ACSL1ACSL2HADHADH4ALDH1BGAPDH
Genes (5): ACSL1, ADH4, GAPDH, HADH, OIP5
